Paper: PMC9744506
Source: Rummagene, which extracts columns of genes from supplementary tables. Genes are given as human symbols even where the study used another organism, and not in the table's order.

Column: GGN2-3-2100060-s001.xlsx-meta_genes_in_each_signature-Signature_1
Caption: signaling pathway had significantly high expression in the clones of drug resistant patients (Table **S2**)  Supplemental Table 2  Click here for additional data file
Genes (100): ACYP1, ANP32E, ARL6IP1, ASF1B, ASPM, ATAD2, BIRC5, BUB3, C21orf58, CALM2, CCDC34, CCNB1, CCNB2, CDC20, CDK1, CDKN2C, CDKN2D, CDKN3, CENPA, CENPE, CENPF, CENPN, CENPU, CENPW, CKAP2, CKAP2L, CKS1B, CKS2, CMC2, DBF4, DDX39A, DLGAP5, DTYMK, ECT2, EZH2, FAM111A, FBXO5, GGH, GTSE1, H1-2, H2AX, H2AZ1, H2AZ2, H2BC9, H4C3, HMGB1, HMGB2, HMGB3, HNRNPAB, HP1BP3, KIF22, KIFC1, KNL1, KPNA2, LMNB1, LMNB2, LSM5, MAD2L1, MIS18BP1, MKI67, MYBL2, MZT1, NCAPG, NDC80, NUCKS1, NUF2, NUSAP1, ORC6, PBK, PHGDH, PRC1, PTTG1, RAD21, RAD51AP1, RBMX, RHEB, RIPPLY3, RRM1, RRM2, SAP30, SKA2, SMC2, SMC4, SPC25, SRSF10, TMEM238, TMPO, TOP2A, TPX2, TUBA1B, TUBA1C, TUBB, TUBB4B, TYMS, UBALD2, UBE2C, UBE2S, UBE2T, USP1, ZWINT

Column: GGN2-3-2100060-s001.xlsx-meta_genes_in_each_signature-Signature_2
Caption: signaling pathway had significantly high expression in the clones of drug resistant patients (Table **S2**)  Supplemental Table 2  Click here for additional data file
Genes (99): ACP5, ACTN1, ALDH1A1, APOC1, APOE, ARPC3, ATP5MK, ATP6V1G1, BBLN, C12orf57, C12orf75, CALM3, CAPS, CD24, CD68, CETN2, CFAP126, CFAP276, CIMAP1B, CIMAP3, CIMIP1, CIRBP, CKLF, CLU, COL1A2, COL3A1, COL6A1, COL6A2, COX7C, CST3, CTHRC1, CTSB, CTSK, CTSS, CXCL13, DCN, DYNLT2B, EMP3, ENG, FAM229B, FCER1G, FDCSP, FXYD3, GPNMB, GSN, GSTA1, GSTA2, H2AJ, ID2, ID3, IGFBP5, IGFBP7, LAPTM5, LGALS1, LUM, MARCKS, MGP, MMP11, MMP14, MMP9, MORN2, MT2A, MYL9, NNMT, NUCB2, NUDC, NUPR1, OMG, PLAAT4, PLAC8, PLD3, PSENEN, PTGDS, PTMS, RARRES2, RGS10, RPS14, RPS4Y1, RSPH1, SERPINF1, SH3BGRL, SLC25A6, SPARC, SPMIP6, SPP1, SRGN, TAGLN, TCIRG1, TFF3, TIMP2, TMEM190, TPM2, TPPP3, TSPAN1, TUBA1A, TYROBP, UXT, VIM, YBX1

Column: GGN2-3-2100060-s001.xlsx-meta_genes_in_each_signature-Signature_3
Caption: signaling pathway had significantly high expression in the clones of drug resistant patients (Table **S2**)  Supplemental Table 2  Click here for additional data file
Genes (100): ACTB, ACTG1, B2M, CFL1, CHCHD2, EEF1A1, EIF1, FAU, FTH1, FTL, GAPDH, GSTP1, H3-3A, MYL6, NACA, PPDPF, PPIA, PTMA, RACK1, RPL10, RPL10A, RPL11, RPL12, RPL13, RPL13A, RPL14, RPL15, RPL18, RPL18A, RPL19, RPL21, RPL22, RPL23, RPL23A, RPL24, RPL26, RPL27, RPL27A, RPL28, RPL29, RPL3, RPL30, RPL31, RPL32, RPL34, RPL35, RPL35A, RPL36, RPL37, RPL37A, RPL38, RPL39, RPL41, RPL5, RPL6, RPL7, RPL7A, RPL8, RPL9, RPLP0, RPLP1, RPLP2, RPS10, RPS11, RPS12, RPS13, RPS14, RPS15, RPS15A, RPS16, RPS18, RPS19, RPS2, RPS20, RPS21, RPS23, RPS24, RPS25, RPS26, RPS27, RPS27A, RPS28, RPS29, RPS3, RPS3A, RPS4X, RPS5, RPS6, RPS7, RPS8, RPS9, RPSA, S100A11, S100A6, SERF2, TMSB10, TMSB4X, TPT1, UBA52, YBX1

Column: GGN2-3-2100060-s001.xlsx-meta_genes_in_each_signature-Signature_4
Caption: signaling pathway had significantly high expression in the clones of drug resistant patients (Table **S2**)  Supplemental Table 2  Click here for additional data file
Genes (96): AGR2, APLP2, ATP1B1, B2M, BRI3, CALR, CCNL1, CD151, CD59, CD63, CD74, CEACAM6, CEBPD, CLDN4, CST3, CTSB, CTSD, CXCL2, CXCL8, CYBA, DDX5, DUSP1, EGR1, ELF3, EPCAM, ERO1A, FLNA, FOS, FOSB, FUS, GDF15, HLA-A, HLA-B, HLA-C, HLA-DRA, HLA-DRB1, HNRNPU, HP, HSP90B1, HSPA5, IER2, IER3, IFI6, IGFBP2, ITGB1, ITM2B, JUN, JUNB, JUND, KLF6, LAPTM4A, LCN2, LGALS3BP, LMNA, LTF, MCL1, MDK, MUC1, NAPSA, NDRG1, NFKBIA, P4HB, PDIA6, PERP, POLR2J3, PSAP, RBM39, RTN4, S100A8, S100A9, SAT1, SCGB3A1, SEC62, SERPINA1, SFTPB, SH3BGRL3, SLC25A37, SLC34A2, SLPI, SOX4, SPINT2, TACSTD2, TCIM, TIMP1, TMBIM6, TMEM165, TMEM59, TTC3, UBC, VEGFA, VMP1, WFDC2, WSB1, YWHAZ, ZFP36, ZFP36L1
